Gene lists read by software from the paper's tables and supplementary files (Rummagene). Names were converted to human gene symbols, whatever the organism studied; row order is not kept.

Genes (11): SLC9B1, IGF2BP3, RUMY4, MUC6, ZNF285, CABP4, ZNF705A, KMT2C, UGT2B11, NIFK, ZNHIT2
Column: oncotarget-08-78940.nxml--Gene_name
Caption: Thirteen gene variants were found in the four patients of the ADNFLE pedigree (Table **2**)  Exome sequencing identified thirteen gene variants in four affected individuals of an ADNFLE pedigree in the Southern Chinese Han populationCABP4FAM72DFRG1BIGF2BP3MKI67IPMLL3MUC6NHEDC1UGT2B11ZNF285ZNF705AZNHIT2

Paper: PMC5668010
